Gene lists read by software from the paper's tables and supplementary files (Rummagene). Names were converted to human gene symbols, whatever the organism studied; row order is not kept.

Genes (11): AGER, APOA5, APOE, CD4, CELSR2, FN1, IL6R, LPA, PCSK9, SPARCL1, TGFB1
Column: ijms-26-06201.nxml-Table_1-Protein

Paper: PMC12250334
